Gene lists read by software from the paper's tables and supplementary files (Rummagene). Names were converted to human gene symbols, whatever the organism studied; row order is not kept.

Genes (9): CDKN2A, LMO1, LMO2, LMO3, MYB, NKX2-2, TAL1, TLX1, TLX3
Column: can-24-1090_supplementary_table_2_suppst2.xlsx-S2B_SampleInfo-Unnamed_6

Genes (8): CD1A, CD3E, CD4, CD44, CD5, CD7, CD8A, PTCRA
Column: can-24-1090_supplementary_figures_suppsf.pdf-7-Unnamed_3; can-24-1090_supplementary_figures_suppsf.pdf-8-CD4

Paper: PMC11325147
